Paper: PMC3277636 (part 2 of 3)
Source: Rummagene, which extracts columns of genes from supplementary tables. Genes are given as human symbols even where the study used another organism, and not in the table's order.

Column: supp_amiajnl-2011-000700_JAMIA_000700_Table3.xls-CC_GeneExp-Positive_Scores
Caption: Supplementary Data
Genes (2003): CEP162, ADGRL1, PFDN2, TEX10, NES, FAF2, FHIP2B, ARC, ARHGEF2, RAD54L, SACS, RANBP3, ARHGEF11, ADAM23, EIF5B, PUS7, PGC, ZFP36L1, PUS1, ANXA6, ZNF419, PSMC5, HGS, KPNB1, PITX1, UGGT2, URGCP, TSN, TRIB2, MED24, SGTA, FOXM1, WSCD1, CCND1, BRPF1, KLF9, SRSF9, MRPL57, MOGS, ABHD17A, ANKRD36B, VPS39, SPAST, CHD9, HNRNPR, CEP112, SF3B2, ACACB, EEF2, HCFC1, FAM168B, TIPIN, PARP1, CHERP, DCAF10, NR1H2, RUFY2, RCN1, NOP14, OGFOD1, CSNK1A1, TAF4, RRBP1, CRLF1, RPS15, PPM1B, RAB36, CHD1L, KIF20B, ASCC2, USP39, TOMM40, ZNF174, SPAG7, ATG16L1, SETD2, KDM2A, NEMP1, MAP2, NCAPH, CTDNEP1, AP5Z1, KIFC1, PTK7, NFRKB, TRIM33, SARS2, SETBP1, PIK3R1, WRAP73, PAPOLG, ZNF768, CXXC1, TANC2, NF1, MEPCE, MYG1, PDS5B, ASB1, USP47, AREL1, OGFR, GFOD2, ZC3H7B, FNBP4, ACTR1A, USP48, SF3A3, ACVR2B, PILRB, CEBPZ, INPP5A, ZNF8, LGR5, BCL11A, RPL22, GNL1, POLA1, PUM2, CAD, IPO4, ARHGEF12, MXD4, MORC2, BIN3, RNASEH2B, SINHCAF, TPP2, SFXN3, FLRT3, HMGA1, SAXO6, LAMB1, PWP2, MRPS31, TTC3, FIP1L1, RBM12B, TRAPPC10, OTUD4, PIK3R2, EIF4ENIF1, PLEKHM2, KIF20A, DDX3X, SH2B2, KCNK10, EFNB2, TTLL12, RSL1D1, BRCA2, PLCB4, GSE1, TRAFD1, SART3, CEP83, REC8, FBXO11, RYBP, EIF4B, NOTCH3, SMARCA1, CUX1, AK2, KIF18B, POU2F1, GCN1, AK1, ATF7IP, KLC1, RPS24, CMAS, SOS2, PDS5A, UPF3B, MEST, STRN4, C6orf47, BRD3, EPHB3, RPGRIP1L, PDE4DIP, ARHGAP22, CADM1, PTN, POR, STX16, DDX41, BORA, DCAF13, PLIN2, RER1, H2BC5, BAZ1A, DCAF16, ZKSCAN1, PTMA, CCNJ, E2F3, DHODH, PLXNA2, PRPH, NASP, ZNF592, XPC, EIF2AK1, ATM, VRK1, ATAD5, PRMT2, PAK1IP1, SFSWAP, SLC4A1AP, PSMD1, DNMT1, MRPS34, UBR2, MCM6, DLGAP4, USP7, TCF20, BARD1, BICD2, MIF, CHD4, KLF5, STAG2, LRRC41, FANCI, KATNIP, TENT4A, ZNF232, PRRG4, ADCY6, ERP44, POP1, RBM38, PHLDB1, MAK, PITRM1, CCNL2, NF2, MAPT, USP10, TNKS, KRR1, ALMS1, RNGTT, ADAM22, ANKRD26, LIMCH1, SRC, MYH10, ZNF669, DLK1, RO60, PBRM1, NOTCH1, TMEM97, BANP, GGNBP2, AQR, ZMIZ2, DHX9, ZFC3H1, FAM149B1, KLHL25, EEF1D, BICD1, CLCN7, PTP4A3, ZNF358, GCAT, GINS4, DDX6, HNRNPM, TNPO1, PFDN6, COL9A3, HNRNPDL, BICRA, TNMD, SMC6, ZNF587, UBE2C, FKBP4, KDM3A, IL6ST, ORC6, CROCC, POGZ, RGP1, HNRNPC, KIAA0753, LBR, DHX16, DCHS1, RGS12, FAU, FANCF, GALNT11, SAE1, CMTR1, PPP2R2D, ZMYM2, SIPA1L1, RPS17, ZBTB48, USP36, GMEB2, PRC1, RAI14, FAM193A, PBX1, PSMD4, NSD1, NUP107, TMF1, MAPKBP1, SQLE, POGLUT2, MAP2K5, ZNF611, NAV2, SETD4, ULK1, RETREG3, RASA2, ZMYND8, JAM3, DDX56, COL13A1, ERC1, FAM50A, RABEP1, PARD3, ECE1, PRDX2, WDR19, MTMR3, ABCB7, TLE1, PPME1, ARIH2, WDR12, SMAD5, DDX17, SPG21, WNK1, NACA, HERC2, OPA1, POLG, INO80B, EXTL3, GMCL1, NAA35, PDE4C, ERBB2, LAS1L, ADAMTS9, ANKRD17, SCAF4, EPRS1, UBXN7, PPP2R5B, KDM5B, BAHCC1, PPP1R10, GRK5, SEC31A, TULP3, ZNF574, FANCC, P2RX7, SFPQ, NCOR1, SRPK3, PTK2, IFT88, MCM10, ZNF629, AP3D1, LSM14A, KYAT1, EIF3G, BYSL, CHD7, TLE3, KDM5C, ACTMAP, ARFGAP1, CBX5, HARS2, CACFD1, PGF, POLDIP2, CELF1, MED4, ZNF544, URB2, XPO7, CDC5L, EHMT2, ZBTB10, ZNF189, TACC2, TAOK1, PRAME, DOHH, YLPM1, XPNPEP1, MED15, SPN, LUC7L3, DEPDC5, ZNF84, KLHL20, PTPN11, SRSF4, CLASP1, CSTF2, CREB3L2, SERBP1, HDAC5, NOP53, SIRT6, GOLGA2, ZC3H3, NR2F1, FBN2, BAZ2A, DFFB, NKTR, WDR62, PRPF31, TFPI2, SCD5, PPM1G, HNRNPA3, HECTD3, DHX34, BAG6, SRRT, ADAR, NAA40, FOXJ3, APPBP2, CHAF1A, CNOT1, PSME4, HIC2, RUNX1T1, ASXL2, SUN1, DVL2, CIT, SAFB, EIF2S2, TFAM, PEX14, SRSF11, USP20, VSTM4, ZMYM5, C2CD3, ACAN, RBM28, HNRNPH3, NANS, DGKD, CHFR, PHF3, FBXL18, NUDT15, BAZ2B, NUDC, CDK14, NAA15, AARSD1, MAPK6, RPN2, NCOA6, PSMB5, CASP2, FGD1, EIF3A, TCF25, TAF2, DFFA, NDE1, MRTO4, RNASEH2A, NINL, TMEM260, RECQL4, ATIC, ZNF202, SNRNP35, UBE2O, FBXW12, LPP, STX10, RNF8, COIL, PRP4K, DDX39B, UBAP2, WDR6, TYRO3, ADCY9, NFATC2IP, BCORL1, XRCC5, NAT10, PAPOLA, SOX2, ARID4B, GLG1, SLITRK5, PAQR4, KANK2, MICAL3, HNRNPAB, ERLIN1, CENPF, DAXX, PPP1R12A, STAU1, CNNM3, FOXN3, SMO, GLI3, HNRNPL, ELN, TPR, TXLNA, UBTF, NUFIP1, CREBBP, LRRFIP2, PRPF6, ZNF532, TEP1, CNOT3, AKAP1, OFD1, PCGF2, SPAG5, ZNF444, POLRMT, ANKLE2, ARHGAP5, FAM111A, CDC16, FASTKD2, THAP12, PDLIM5, NFE2L1, UBAP2L, TIMM50, CFDP1, TAF6, SRRM2, TBC1D13, SFI1, ANKRD27, KIF15, ZC3HAV1, BSG, ARMC9, GSK3B, PITPNB, CDK2, TRMT2B, PHF21A, ZZEF1, ZNF667, SAFB2, WDR26, KRIT1, HAUS3, ARHGEF18, ZNF282, HMGXB4, PREP, PSPC1, SMARCD1, IPO7, DDX50, BTAF1, NUP85, NHLRC2, SOSTDC1, RACK1, RUVBL2, HDLBP, TSC2, TUBB4B, XRCC2, KIAA1549L, THOC2, RBM5, MFN1, ID4, YTHDC1, PPM1F, HTT, POFUT2, PNMA8A, LARP4B, TLN2, SEMA6A, BUD23, TAF5, MTMR1, PROM1, TXNRD2, DLC1, PLEKHO1, DIP2A, ADNP2, TBXA2R, IGF2BP3, AKAP8L, CCT3, MAP2K7, ZNF473, CDH3, PKMYT1, MTF2, GNA11, KLHDC10, ZFAND6, OGA, DDAH2, ENTPD4, TUBGCP4, ZNF692, RNASEH1, ZNF652, ZNF408, KAT6B, CSNK1G2, EXOSC2, UBE2G2, RERE, CPSF6, RPL3, MCMBP, HIPK2, DDX27, UBE3A, ZBTB17, MAN1A2, NAB1, PIK3R3, TTC17, NTNG1, EXT1, AP2A2, PPAN, NR2C1, RHBDF1, CLIP4, PDCD4, SMARCA4, RBMX2, MTF1, MAN2C1, FBXO21, TRAM2, NUMA1, HELZ, PIN4, HMG20A, KDM3B, DCAF15, DDX19A, CEP350, SMARCC1, MAST4, PDE9A, RSRC2, SOX12, TMEM120B, GOLGA4, EFS, DDX21, FXR2, RRP12, AAAS, DDX52, PCBP2, ALG13, FAM20B, CNTLN, INTS9, AFTPH, GRB10, ZNF426, PXDN, TIMM44, ZNF224, UBA1, NCK2, PRRC2B, COLGALT1, TCF3, PRKCI, DPP3, RPL35A, AHCTF1, GPATCH1, PAK2, SUZ12, MGA, DENND4B, VPS33B, ZNF91, PES1, MAP2K2, TUBGCP3, PRKCSH, ZFAND3, CEBPG, CAMSAP1, AURKA, CHD8, RBM39, NCAPG, NFAT5, HNRNPA1, RPP38, ODF2, DCAF7, ERAL1, CDC34, FAM13A, CNNM2, IRGQ, ZNF44, RC3H2, MSH6, NUP188, SPOP, ABCC1, GDF11, MAP1B, MCM3, XRCC1, DLG3, RAD1, NAGLU, YJU2, HMG20B, MARK3, UNC119B, SRPK1, HNRNPK, RFNG, RBM42, MFHAS1, CDR2L, SUGP1, AGBL5, PODXL2, RSAD1, HEATR1, LRRC49, PPAT, NELFA, CLN6, FAM222B, CKAP4, DCT, DDX39A, PSD3, SCAF11, HP1BP3, IMPDH2, CUL4A, ZNF787, FEN1, FKBP5, IMMT, RALGAPB, ALDH18A1, TARS2, GSTA1, C2orf68, ATG13, SUPV3L1, DCP1A, NKAPD1, GNL2, NFATC3, PPP4R3A, IARS2, BRD2, CHST10, AAGAB, DKC1, KDM6B, ZNF235, POLE, TOX4, NONO, RBM26, PPP1R26, SZRD1, CCHCR1, ZNF654, PEX6, MYO19, HIF1AN, CUL7, SLC44A1, COPA, MLEC, DHX57, FBXO46, PIAS3, DDX49, RPL11, MED9, NUSAP1, VPS37B, TBL1X, UAP1L1, TNS1, NOP2, LUC7L, WSB1, AKAP13, ZNF337, CHEK2, EPS8L1, COL11A1, DYRK1A, TGFB2, LSM12, SUPT6H, GNL3, SETDB1, ELAC2, CEP104, ZNF264, RRS1, TMPO, TLK2, ARHGAP19, ZCCHC8, TCF4, INTS15, ATRX, RBM15, FANCA, NUDCD3, ZNF212, APBB2, SLC4A2, PFAS, RHBDD3, GANAB, NARF, ZNF696, YY1, ASXL1, LETM1, POLR1B, TARDBP, RRP15, SH3BP4, NUP155, MPRIP, PRPF19, PPP1R7, CUL1, STON1, COG7, PLCXD1, CDK20, SREK1, EIF3B, ALPK1, NPRL3, SOX11, LSM7, PIBF1, NUP50, KLHL22, DACH1, BFAR, TNIK, WDCP, SGPL1, ZC3H4, AIP, SAR1A, ZFR, RFX7, XPNPEP3, IGF2BP2, DPYSL4, AKAP11, AP3B1, MYCBP2, GPC3, GTF2F1, PDE10A, KCNAB3, DDX10, SUPT20H, TIA1, ENOSF1, CPSF1, ATAD3A, ZC3H11A, NOP16, ING1, NOL8, RECQL5, PRKDC, SHOX2, STRN3, RBM4, GIGYF2, SCRIB, ZBTB20, ZRSR2, UBE2L3, PKN2, TIMELESS, KIF3B, RPL4, CCNT2, SMARCA5, RAB3GAP2, MCL1, NFIC, DNMT3A, ZSWIM8, HNRNPD, PROSER1, P3H4, PCDH17, MAML1, MED18, GOLPH3, LMNB2, RNF123, BRD4, TUBB, RUFY3, NELFB, ZMYM4, MTMR4, SS18L1, HMGXB3, DTL, CHST3, BRAF, KDM4A, ZBTB40, SKP2, PPP1R14B, MIER2, UBXN4, AMBRA1, CELSR3, TRA2A, ZNF510, CARM1, OSR2, TOPORS, GGA2, TGFBRAP1, HMGB1, RHOT2, PRKX, CNOT9, PIK3CA, LRP6, RBM10, CACTIN, PBX2, PCGF3, MAP4K5, USP32, SNRK, DHX38, ITGB8, NET1, ZNF136, ZMAT4, TPX2, MCM7, MCAM, QKI, SNRNP70, NAT9, SFRP1, MRM3, THUMPD1, SLC25A16, MFSD11, STX2, TNPO3, ZNF451, MYO9B, JRKL, KCTD5, KNTC1, POLR1E, SCMH1, PRKD3, THADA, PUM1, CAMKK2, ARHGAP35, SKIC2, ATXN2L, ZCCHC14, GLI2, ZGPAT, ZNF668, ISYNA1, ZNF219, BRD7, RAB3B, POLA2, INTS5, RBM6, ARID1A, BCL9, NDUFS2, TNKS2, VARS1, NOTCH2, HSF1, RAD23B, STK24, CCS, GADD45GIP1, BZW1, TCEAL4, SH2B1, PAGR1, SPTAN1, CUL3, PIAS1, KIAA0319L, SMG5, PNKP, MTR, PDCD6, TRIOBP, TGIF2, SNW1, PRPF39, TRPV1, SLC19A1, AXIN1, CC2D1A, JAKMIP2, DNAJC16, ANAPC1, MCM5, ESS2, INAVA, DDX18, PPRC1, PABPN1, LARP4, UPF2, MAPK1IP1L, RNF40, STC1, SOX9, HUWE1, CENPE, TTLL5, PRPF8, CUL5, MRGBP, RAD9A, PGAP1, SMARCC2, TAX1BP1, ZNF500, MTX2, ANKRD11, ZNF93, CCDC106, BRME1, EIF3D, ATXN2, MED1, SMARCE1, TTC23, TRPS1, DHTKD1, LARP7, NAB2, ELAVL1, ORAI2, HAUS5, VPS16, RRP1, HARS1, THOP1, SART1, INTS8, CRTC1, THRAP3, SPAG9, KAT2A, EMP1, YARS2, SIKE1, SUCO, TFPT, RANBP2, FAT1, FBL, REXO4, DARS1, SRSF1, GTPBP1, RFC1, MAST2, CSE1L, PABPC1, ZC4H2, BUB1, FHOD3, ABTB2, LIG1, PTPN3, CBLB, SMC3, SPECC1L, CUL9, ZNF117, ZC3H13, ZNF22, ASAP2, GOLM1, SLIT1, TFDP1, TECR, ADNP, HTATSF1, ALDH1A3, PHF20, FOXK2, USP13, PSMB7, CDK5RAP2, ASPM, SNX27, ARMC7, AFG2B, IPO8, PTCH1, MLLT10, NBPF10, PANK4, B3GAT3, BRWD1, CEP250, SEC24C, ZNF148, HNRNPU, HJURP, COASY, EWSR1, VPS37A, BRAP, FBXO42, MN1, XRCC6, TUG1, PHACTR4, CLGN, ZNF268, TSR1, CCDC93, GATAD2A, PRMT1, KIF3C, RNMT, PDHA1, RIOK3, PRPF3, GRK4, THOC1, TNPO2, LARP1, JUND, BBS9, SHARPIN, CIC, UBXN1, DIP2C, PLOD1, RPS2, MED25, KLF12, DROSHA, RALY, ILF3, DCUN1D2, SYNCRIP, ZBTB35, ZMYM3, KDM4B, UTP20, CARS2, BCR, LRRC8D, PA2G4, PKD1, FUS, MTMR2, SNAPC3, LSS, DNAJC7, JARID2, MZT2B, PPIA, SNAPC1, GFUS, SCRN1, PCNX2, SRGAP2, LRFN4, MAP2K6, ENO3, MIOS, CLK2, SLC52A2, MDC1, CHKA, IFT27, CIZ1, DNAJB12, DGCR8, TBCD, MNT, NOLC1, EP400, GON4L, MCM4, BUB1B, PRPF4, WWC2, ARHGEF16, NRDC, SSH1, OBSL1, KHDRBS1, VAT1, MECP2, RPS6KB1, CCNB1IP1, USP34, MYO10, MCM2, PAXIP1, SERTAD2, SETX, PDCD11, KAT6A, CTBP1, MACROH2A2, SPATS2, PLEKHG3, PSMD11, KCND3, CPNE1, NFATC4, ZNF24, DDX23, MBD3, ZNF175, CARHSP1, ADO, PSMC1, KBTBD2, TRO, EDA, INTS7, ZWINT, ARIH1, FBXL12, FASTK, GOSR1, KIDINS220, NSD2, DSP, LRPPRC, PNN, ENDOG, HEATR6, LMO4, PTOV1, PPP2R1A, MALT1, GAPVD1, SRRM1, TTC28, CCDC6, LAMC1, CAMSAP2, TJAP1, RAD52, EGLN2, SUPT16H, HSPBP1, UBE2I, MEX3C, LIG3, TUT4, EIF4H, RBM15B, NTHL1, ELOA, EXOSC10, RXRA, NAA16, CABIN1, ZNF384, CTNNBL1, MPHOSPH10, PPIG, IFI44, GNPAT, ZNF34, BACH2, DHFR, NCAM1, FLII, PMS1, SH3BP2, KMT5B, NUP93, RPAP1, MMS19, TRAPPC12, SMG7, DNAJB5, SLF2, ABCC10, TRIP12, CSNK1E, ZNF324, WIZ, UTP3, NT5DC2, PKN1, PPP6R3, EHBP1, NUP210, CORO2B, ZNF292, PDCD5, TRIM62, MKS1, USP11, SSB, TARS1, IGF1R, PARP6, DNAJC2, MED13, EIF2AK3, SNAPC4, SKIC3, MRFAP1L1, GMPS, IDH2, ERCC4, PHC1, GOLGA3, PRRC2C, NSUN6, RBM25, HSPA9, EVI5, WAPL, STAT5B, CKB, NMT1, CORO1C, CTDP1, TRMT1, DCLRE1C, DMWD, TBX2, KCTD2, SUPT5H, SSRP1, ANAPC2, MAU2, CDC7, ZEB1, ZNF516, FADS1, JADE1, PPP6R1, CNPY2, NOL11, N4BP2L2, GTF3C2, BMS1, CDK5RAP3, FKBP3, ETV1, COL11A2, TACC3, FAAP100, NR2F6, SGF29, CYTH2, PUF60, HIPK1, TAF1, MAD1L1, TELO2, AGO3, DIS3, CDC25A, ARHGEF7, BRMS1, MED14, DICER1, GPATCH8, GPR161, MAP9, CLK3, ZMIZ1, ZNF106, NAP1L4, ERBB4, FSD1, HSD17B1, TYK2, MED22, CARS1, CSPG4, NCBP3, ACIN1, CIAO1, ANP32A, MED16, LRRC40, RFWD3, PRRC1, UNC45A, ECPAS, MARK1, CLPP, KMT2A, SETD5, ZNF638, AGO2, DHX30, LRRFIP1, CAPN10, SMARCB1, KIF5B, TAOK2, MVB12B, POLR3B, FBXW7, FXR1, SMCHD1, WIPI2, SHMT2, AKIRIN1, UGGT1, TSTD2, SF3A2, RNF31, RETREG2, ADD1, EDC4, ATG4B, FASTKD4, EPS15L1, MYBBP1A, RAD23A, HSPD1, BLTP2, MAZ, SPDEF, LRRC1, MAP7D3, RPUSD2, COBL, ASAP1, ANP32B, DNAJB2, TTF1, INTS3, EIF2B4, DNAJC3, SIN3B, TRIM28, GSDMB, PRKAR2A, FICD, NCAPG2, CDC42BPA, PRKD2, ATP7A, PDCL, TCF7, ARHGAP32, PALB2, TMEM39B, RANBP1, CTBP2, GPI, ST3GAL5, TRIM24, NFIB, CHD3, HOXD4, HSD17B7, ZNF74, MCM3AP, NPEPPS, ZFAND5, FGFR1, NOP56, DSTYK, ANKRD10, SPRY4, PRKCA, FTSJ3, CDC25C, TRIM26, SRSF10, TRRAP, TAOK3, KLHL24, PHLPP1, NUCKS1, ABCF3, SEC61A1, DDX42, MSL2, PIP4K2B, MARK4, RBM34, RABEP2, CCDC88A, TUBG1, DCTN1, PTBP1, PNPLA6, CELF2, MID1, RSF1, TOP2A, THAP4, HES1, PHF8, TRIO, RAE1, CUEDC1, PCLAF, RPGR, ZNF12, RMND5A, ITSN1, SPEN, NCOR2, UTP6, COL18A1, IK, PHIP, MAN1B1, CADM4, DNMBP, SMARCAL1, PI4KB, ABCB6, DDX11, CPSF7, WBP4, MPHOSPH8, FOLR3, MAP4K4, HMBOX1, UNG, DDIT4, PCDHGA8, SLC25A36, HMGB2, TMCC1, BCLAF1, ZNF562, INTS1, NOD1, TP53, SYF2, ESPL1, EIF4G3, SLC38A12, BBX, DHPS, SNRNP200, DNAJC1, XPO1, ABL1, HIP1, SON, SLC7A1, CHMP7, RAP2A, NCBP1, RSRC1, ADGRA3, PELP1, FARSA, SLC18A3, CDK16, BAIAP2, SMG9, NFYA, TCF12, ZNF609, TOP1, DLG5, IQCE, STK38, WRAP53, DENR, WDR3, AMPD2, PCSK7, DZIP1, NCAPD2, SFTPB, MFN2, RPS20, RBM41, RBM8A, KIAA0586, SLC38A7, RPL28, CHPF, ZNF133, UBQLN4, WDR43, WDR46, USP5, SND1, BRD9, SMG6, POLD1, MKNK2, GAS7, PUS3, HNRNPUL1, DNAJC9, FZD2, PCF11, DNM3, NELFCD, TOP3A, SNRPA, PLXNB3, NYNRIN, CRABP1, GTF2IRD1, KHSRP, BLMH, RBFOX2, SLC35E1, NDUFS5, TRIM27, CTTNBP2NL, SS18, U2AF1, EMC1, IFT81, NIPBL, BPTF, AASS, CDK13, HAUS2, TCF7L1, CLN8, MIS18BP1, FUBP1, TFIP11, RBBP6, TDRD3, SCAND1, ARVCF, ADCY3, THOC5, CDK6, FASTKD5, MKI67, ACACA, FAM120A, PRDM2, GPC1, ZC3H15, PNISR, HDAC4, ERF, IFT140, PRPF40A, MEN1, CSNK2A2, R3HDM1, XPO6, MRPS2, ZNF79, WIPF1, BCL7A, GOLGA1, CERS6, PRR11, LONP1, ZBED4, ZC2HC1A, AAK1, CLIP2, ZNF551, TOB2, RARG, TFCP2, PTPN13, SLC16A1, SRSF7, SYDE1, FAM32A, MBTD1, RTF1, FER, DGAT1, FSCN1, LMNB1, HPS4, KDM5A, ABCF1, LRP5, RABGAP1, ATP8B1, FASTKD1, SNRPN, SEMA4C, TBL3, GTF3C4, ZBTB1, WAC, PCM1, SET, RAF1, SYT17, DYRK2, TERF1, ACTN2, DDB1, CCDC25, RAB3GAP1, TNIP2, TOMM34, SNX1, ADRM1, EXOC7, URI1, ANKRD12, FBXO7, CRK, ENAH, KPNA6, MATR3, SDAD1, GTF2H3, GTPBP4, MLC1, LARS1, ACBD3, CLIP3, USP4, CCT7, JRK, BRD8, EI24, ERCC5, INTS11, UBE4B, ZCCHC24, BLCAP, CDKAL1, DNAJC11, AGPAT1, USP14, L1CAM, INVS, U2SURP, PDPK1, ATF6, UPF3A, EHD1, POLDIP3, PIKFYVE, CASP8AP2, H2BC9, SETD1B, RAD54L2, SAV1, LRIG2, USP21, MTHFD1, DDX24, NKIRAS2, VGLL4, ATAD2B, TTC31, IPO13, RPL6, OGDH, RPIA, SLC5A3, TSLIG3A, PYGO1, CLCN6, HGH1, ERCC3, ANP32E, HADHA, ASB8, EXOSC7, TCF7L2, PRR14L, AKAP8, PAK4, PPIL2, NOC2L, LUC7L2, SAP130, SEPHS1, JMJD1C, NCOA3, NUP58, CSPP1, PAF1, IP6K2, WASL, CDYL, PPP2R1B, DBT, NVL, TMEM214, SRM, HSP90AA1, TAF5L, ARF1, H2AC8, SOX4, MARK2, ZBED1, METTL3, YES1, QPRT, KNOP1, CCND2, HELLS, SLC5A6, CLPB, KIF2C, KRI1, FBXW2, DYNC1H1, MTPAP, USP22, ATAD2, SPOUT1, GALNT1, CXXC4, LZTR1, SNRPD3, PTEN, TUBGCP2, ZBTB43, PIAS4, GTF3C1, MED12, MIEF1, FAM53B, IRS1, CSNK2A1, TEAD1, FKBP2, TCOF1, RNF10, SMC5, PHF20L1, CCDC15, EXOSC9, SGSM2, APAF1, COPG1, INTS6, KEAP1, GMEB1, PPP4R1, SETD1A, ABCF2, ATXN3, FLCN, AATF, IPO5, SF3B1, C1orf35, TSC22D2, MFGE8, MAPK7, CDK11A, ARHGEF9, RAB2A, DDX31, CERS4, IPO9, CALD1, UPF1, BAZ1B, ASCL1, ZNF318, MYO1C, PIP5K1A, MACROH2A1, UBR4, SUGP2, CASC3, H1-0, UBE4A, ZHX3, NBN, GAK, FARP1, NUCLEOLIN, NUDT4, ACHE, GTF2A1, FBXL14, UBN1, GTSE1, MED13L, MMP14, SOWAHC, TASOR2, MLLT3, RPAP2, GNL3L, WIPF2, MKRN1, RPRD2, RNPS1, BRD1, CTTN, RAD54B, LRCH3, NOVA1, EIF2S1, PRDM4, PRRC2A, PARP2, AVL9, NCLN, GPR153, STK11, KDM7A, CRKL, NCOA2, LRBA, PATZ1, ESF1, ZNF160, HNRNPUL2, EEF1G, TCAF1, EIF4A1, PHF2, VEZF1, HEXA, EDF1, IFT38, BAP1, NUP62, TDG, SLC37A1, EPHB1

Column: supp_amiajnl-2011-000700_JAMIA_000700_Table3.xls-CC_GeneExp-Negative_Scores
Caption: Supplementary Data
Genes (547): HINT1, CX3CR1, RNH1, GNG12, APOOL, SARAF, TMEM168, PNRC1, DNAJB9, RFK, CMC2, GPR37, MGAT4A, PPP1R2, GLRX, ANXA7, LYPLA1, UBE2D4, RER1, GPX1, MT1E, PIGK, P2RY13, WDR45, DHRS7, MMD, TMX4, LIPA, ACSL1, TPMT, WASHC4, TNFSF10, BCAS2, MPP1, RAB1A, SNAP23, UBA3, SPCS1, LYZ, CYBB, SERPINB1, CLEC7A, SH3BGRL, PCMT1, MAT2B, HBP1, TRIM22, DR1, SAT1, IL10RB, MPHOSPH6, CD53, CNN3, OSTM1, VAMP7, SLC25A4, HIGD1A, IGFLR1, LEPROT, UBE2E1, SYPL1, C3AR1, APIP, PPT1, TMCO1, C1QB, TWF1, CYRIB, FAIM, STX7, BCKDHB, CCDC28A, ACSL5, WAS, DNAJC8, COMMD8, DCK, UBE2B, ATP6V1B2, POLR2G, S1PR1, PPM1A, MGST3, STAMBP, NPTN, CXCL8, HSD17B11, TPT1, TMEM87A, PSMD7, RNASET2, LMBRD1, CLEC4A, B3GALNT1, CFL1, DNAJC24, SDC2, MAPK3, TSPAN7, PIGP, DCTD, RAP1A, COPS8, LDOC1, MOSPD2, GAP43, RALB, CTSS, NPC2, PSMA2, ME2, NDUFS4, ATRAID, LCP2, DCTN6, CD59, NDUFB3, NAT1, PILRA, CREBL2, KRT10, PRKAR1A, SYNGR2, PEX19, PDE4DIP, VAMP8, ZNF706, ADRB2, PLEKHB2, PHF11, LYN, UBAP1, LEPR, CALR, ATP6V0B, SKIC8, ARHGAP15, PTPRC, MYNN, SLC25A5, ACYP2, PEMT, CHN1, ISOC1, SELENOP, DIMT1, CLDND1, CREG1, SERINC3, TPD52, SERINC1, HIKESHI, PPP2R3C, MRPL49, ITFG1, COX7A2, ATP6V0E1, LAPTM5, RNF14, C6orf120, ZMYM6, TMEM9B, ATP5PB, LILRA2, SLC30A1, ETHE1, ERCC8, SERPINA3, GCSH, PSMB1, GIMAP6, IDH3A, TM6SF1, GAL3ST4, CHMP2B, DSE, TLR2, CCNC, ARL8B, FBXO9, RRAS2, LST1, GPN3, CD302, DSTN, SCAMP1, OTULINL, PON2, GNG10, PLPBP, FCGR2A, PDHB, SDHC, CD69, TMEM242, RWDD1, SWAP70, RAB7A, PDCD10, CXCL2, HMGN4, RGS19, MCM9, CAP1, MORF4L1, EID1, TXNDC15, MRPL18, MAN1A1, TDP2, ACADM, ARPC5, RMDN3, LAP3, AIF1, WASHC5, EIF1AX, TCEAL1, GLRB, MYL12A, EIF1B, ATG3, MEF2A, TMEM126B, SRP9, YWHAE, CCPG1, COPS4, MPC1, CIAO2B, TAPBPL, PIGF, C1D, DYNLT1, MT1M, NDFIP1, ABHD3, GDE1, FECH, ITGAM, ATP6V0C, LAMP2, MEF2C, TMEM70, MED21, MAP3K5, DNAJA2, CAPZB, HERPUD1, PDSS2, SEC11A, ABHD5, ALOX5AP, REEP5, RNASE6, ADORA3, C11orf58, TLR1, TMEM50B, CD47, AMD1, DOCK4, NDP, RNF141, YWHAB, CD81, TXNDC9, CPE, PYCARD, RPS12, SLC25A3, TMED7, TSPYL1, CDKL3, MAPK9, NINJ2, RPS3A, PEX2, PRNP, PIGH, HSPA8, ATP6V1C1, HEBP2, CTSO, RAB9A, GTF2H5, SQOR, HHEX, GMFB, LPAR6, TMEM14B, DAZAP2, IL13RA1, RIOX2, AKR1B1, BHLHE41, SGPP1, STX12, UBE2D2, TMEM165, CYB5R4, SUMO3, RBM3, CYB5B, ARF4, RPL21, LAPTM4A, ARPC1A, CCDC90B, LITAF, MFSD1, SELPLG, PLSCR1, EVI2B, LY86, WDR44, GPM6A, TMEM59, PYROXD1, C8orf33, HLA-DMB, MMADHC, TRAM1, ITGB1BP1, ARPC3, TRAPPC3, ASAH1, QPCT, TMEM41B, CA2, B2M, TMED5, SRGN, TMBIM6, ADAM28, GOLGA7, YIF1A, PPP2CB, CAB39, VPS26C, DYNLL1, SNRNP27, SPP1, UBB, ITPR1, FBXL5, FNTA, SORL1, CZIB, CASP1, NOL7, NXT2, TM2D1, VNN2, STRAP, CTSB, GIMAP4, CSF2RB, MARCKS, ASCC3, UBE2D3, HLA-DPA1, OAZ1, CD58, SLCO2B1, PEX7, IFNGR1, CDC50A, NDUFAB1, CNIH1, PNO1, THOC7, OSTF1, ENTPD1, SNX3, C6orf62, UBE2K, PTS, EVI2A, IRF8, RNF170, GALC, TANK, CHMP5, EBAG9, MSR1, IGFBP7, GHITM, CRBN, YAF2, APOC1, QDPR, HOPX, SDHD, SPTLC1, ATP6V0D1, RNF19B, YWHAH, CD164, GLIPR1, MBD4, CYB5A, ATG5, YIPF1, JTB, CTBS, SMCO4, KRCC1, SPARCL1, VAMP3, GSDME, CD74, ALG13, PSMD10, ECHDC1, PRDX3, FBXO3, DCTPP1, ISCU, SUCLG2, SLC35A1, N4BP2L1, SPTSSA, LACTB2, CRYZL1, CNBP, IDS, GYG1, RHOA, CRYZ, TPP1, RGS10, ARL5A, TIGAR, RAB5C, SERP1, CPVL, SAR1B, SKP1, ISCA1, LMCD1, HLA-DPB1, BLTP3B, PEX3, HLA-C, SLC35G2, MRPL33, SOD2, ATP6AP2, SERPINI1, TCTA, RGN, SNX24, TMEM134, SSPN, RAB32, APOO, TYROBP, SRI, RCHY1, GABARAPL2, FCGR3B, MKNK1, SCG5, ERMAP, CHCHD7, GET1, PLPP1, HNMT, CAPZA2, RTN4, PPCS, ERI3, THTPA, GLB1, WBP2, MYCBP, PTPRO, RBCK1, RNF11, ITGAV, TMEM176B, CYBA, MS4A4A, AKTIP, DCPH1, PRKCH, PPP2R2B, MRPS27, GCLM, FCER1G, MPC2, UNC50, MAP1LC3B, TMEM230, PLGRKT, POLR2L, RNF13, PRDX4, TMEM176A, ALG5, HUWE1, CKLF, BCAP29, SNX7, WTAP, F3, EMC3, UGP2, LAT2, SUB1, IL18, TREM2, ALOX5, ARPC2, AKR1A1, EIF1, SLC25A40, HLA-DRA, RPS27, ZFYVE21, RHEB, C1QBP, RAB2A, HLA-DQB1, DEGS1, SNX2, CYFIP1, LIN7C, ELOC, LYSET, FAM50B, PTP4A1, MS4A6A, MOCS2, SLC35A5, ATP5PO, ITM2B, TALDO1, TMEM14A, THAP1, PSMA1, ATP6V1A, TPD52L1, NDUFB5, SOAT1, SSR1

Column: supp_amiajnl-2011-000700_JAMIA_000700_Table3.xls-CM_GeneExp-Positive_Scores
Caption: Supplementary Data
Genes (171): C11orf58, TM2D1, SNX3, PTP4A2, CD164, SGPP1, NMD3, MPC1, ATG3, SCAMP1, PLSCR1, GPN3, BTF3, MAT2A, RPS3A, CLDND1, TRIM21, SDHD, COA7, GMFB, RAP2C, ATP5PO, RPRD1A, ITGB1BP1, RNF13, DCAF6, POLR3F, PCNP, ZFAND6, TMBIM4, NUP54, SLC35A5, RNF14, DNAJB9, C6orf62, DNAJB14, ABCE1, EPS15, YIPF6, RAB9A, SNX24, YWHAE, DOCK4, DSTN, TCEA1, PKN2, ZMPSTE24, RBM3, EIF4E, NBN, LMBRD1, C1orf174, SNX5, RAP1A, CAP1, MAGT1, DIMT1, TMED7, SRI, B2M, MTRR, SUCLA2, TMEM123, DMAC2L, RHOA, PIGH, ARPC5, ACYP2, NRIP1, HACD2, LAP3, FKBP1A, AMD1, TMEM87A, RNF11, ARL5A, VAMP2, LZTFL1, HIGD1A, SLC4A4, PNO1, TMEM50B, CAMLG, CRYZL1, MRPS27, NR3C1, PEX3, NDFIP1, WWTR1, FNTA, DBR1, TSPAN6, THAP1, UBE2K, OAZ1, ARPC2, NDP, CALR, ARL1, CYCS, RABGGTB, IGFLR1, SKP1, TRAM1, METAP2, CD63, TTC1, CKLF, STAT4, LAPTM4A, TMEM59, DCK, HSPA8, CITED2, HLA-DQB1, IRF2, MOCS2, ATP6AP2, TPT1, FBXL5, CHCHD7, SC5D, NPTN, RPL27A, SKAP2, RBM7, NAMPT, CLPTM1, SPCS1, DAZAP2, ARF4, CASP1, UBE2B, IDS, CA2, FBXO3, CLIC4, EID1, GYG1, N4BP2L1, CHMP2B, UBE2D2, EIF5, NAPA, TMEM267, RAB28, PCMT1, LITAF, UBE2D3, CALM1, TCEAL1, HLA-DPA1, SERINC1, GOLGA7, CREB1, SLC30A1, SDHC, WTAP, CTNNB1, PLEKHB2, BCAP29, CCPG1, SLC25A32, ETV5, EIF3K, IFNGR1, MORF4L1, F3, GNG12, RPS14, CD44

Column: supp_amiajnl-2011-000700_JAMIA_000700_Table3.xls-CM_GeneExp-Negative_Scores
Caption: Supplementary Data
Genes (409): GPR161, SETX, SCRIB, CCS, TFCP2, EIF2B5, ANKZF1, LIG3, LRPPRC, TOP3A, MBOAT2, NDUFV1, SUPT20H, GNA11, SMARCE1, INTS11, CSTF2, RABEP2, TBCD, CCHCR1, ABCF1, B3GAT3, ANKRD12, DNAJB2, ABTB2, DUS1L, CLDN16, EIF4G1, C2CD3, AP5Z1, OFD1, NIPBL, SNAP29, DEAF1, RBM25, PACSIN2, ENTPD6, TNIK, SF3B1, CXXC4, MGLL, TMEM94, CLCN7, GTF2F2, GOSR1, SEC24C, AP2A2, NSD1, LRP5, SRRT, PHF3, PSMD1, SPEN, GSK3B, INTS1, SPOUT1, RSRC2, SEC31A, NF1, CDK11A, UBXN4, PTEN, BMP1, EHMT2, TCF7L1, RNPS1, PLEKHG3, PPM1F, KDM4B, JARID2, SART1, OBSL1, RBM10, NR4A1, BRD2, MAML1, GGNBP2, LASP1, GGA1, GTF2F1, RAD50, WDR6, TNFRSF25, HTATSF1, USP21, SLC7A6, VASH1, ALDOA, ZNF589, DGKD, HERC2, XPO6, DNAJC3, TCAF1, CAPN10, DDX42, NFATC2IP, HGS, ARHGEF10, PPME1, ZNF24, EIF2B4, DHX38, WIPI2, UBE2Q1, SH2B2, ZBTB17, RHOT2, XPC, RER1, NCAM1, KLHL25, KCTD5, KATNIP, TRAPPC12, WNK1, INTS8, CTBP2, BLTP2, LONP1, DDX27, FAF2, UBE3A, DROSHA, PRMT2, TOP1, SMARCA4, GALNT11, RBL2, UBN1, NR2F6, CELF1, RBM6, MAPK1IP1L, NBN, PEX16, EIF4G3, CEP250, CACTIN, ZNF384, TNS3, HNRNPD, CBX5, ZNF710, NCOA2, PRDM4, ZNF544, HELZ, USP10, KARS1, ABCA3, TRMT61A, HTT, B3GALT4, AP3D1, FADS1, KRI1, THOC2, APPBP2, RBM15, RANBP3, ZBTB48, NARF, CLK3, MOGS, RBBP6, MFSD12, TRIM27, CCDC88A, ZBTB43, NUDCD3, ACACA, BANP, COBLL1, TRIM24, ACVR2B, GIGYF2, ZNF629, NUDT1, REC8, MED1, PPIL2, BRAP, SNRPA, ZNF764, PBX1, ATF7IP, KHDRBS1, SKIC2, ARHGAP26, FHIP2B, DDX25, MBD1, KDM5A, EP400, SAFB, ZC3H15, CUL5, GPATCH8, ABCC10, PALM, CDK3, CES2, WASL, ITFG2, PRDM2, KNOP1, FXR1, NPHP4, HAUS3, PHF21A, AGPAT1, ILF3, HAP1, PLXDC1, AASDHPPT, ZNF532, SRSF1, TOB2, MAD1L1, YEATS2, ZFYVE26, EIF5B, FLRT1, DRD2, PPP4R3A, PARN, CSPP1, CRHR1, ATG9A, H3-3B, POLG, MED14, VPS37B, SART3, RXRA, TBC1D5, NDE1, RUSF1, CNOT9, SUGP1, ALG9, MPRIP, UGGT1, PI4KB, EFS, GPER1, MPHOSPH10, RPN2, ZFTRAF1, SEMA3F, CHD4, PCSK7, USP39, CSNK1A1, BICD2, AGBL5, EHBP1, SETD1A, RNF40, PAFAH1B2, STRADA, KDM6B, TACO1, PLSCR3, USP20, HMBOX1, INTS9, SMC5, COL4A2, SCAF11, HMGB1, TXNL4A, PCDH12, UTP3, DVL2, CXXC1, TENT4A, ZBTB40, GSE1, OGFR, SAP130, TRAF3, NOTCH1, ELOA, TANC2, PSME4, KLHDC10, ATAD5, LPIN2, NFKBIL1, CACFD1, ATG4B, HIPK2, KPNB1, CCDC15, DNAJB5, UTP20, TTF1, BAG6, KCTD2, PSMC5, HSPH1, TRIM62, YLPM1, GTF3C1, SLC19A1, NOLC1, FHOD3, PPP2R1B, COG4, CD58, WWOX, ZMYM5, LRRC14, SRRM2, INTS6, DDB1, NUMA1, JAG2, BRF1, GNL2, ERCC5, KDM4A, ZNF142, ABL1, BAP1, SMG9, ALDH3A2, SFSWAP, PAPOLA, TM7SF2, SLC38A12, EHD1, CUEDC1, ANP32B, CAMSAP2, TPP2, PDE4DIP, SRSF4, CIT, SMCHD1, ZNF638, GAK, CDK19, CARS2, GTF3C2, NPRL3, CNOT1, C1orf35, PTP4A3, CDR2L, PARD3, SSRP1, CEP63, NFRKB, TOLLIP, SMC3, TELO2, SOX2, ANKRD17, SRPK2, SPTBN1, RAP2A, KAT6A, UBE4A, PTPRF, TPR, ARHGEF12, BRAF, ATG2A, DKC1, NAA60, VGLL4, EPS15L1, PXDN, ST7L, SF3B2, TMEM63A, CTDP1, SMARCC1, CSNK1E, SMO, ICE1, PPM1G, TCF4, PSMD4, PPP6R3, VAX2, SOS2, IGHMBP2, ADAM23, KLHL24, DCAF7, FTSJ3, CD2BP2, PPP1R10, STX10, MAST2, PPIG, COBL, GOLGA4, PDXDC1, MYH10, ZNF117, DHX9, BAIAP2, GOLGA2, USP47

Column: supp_amiajnl-2011-000700_JAMIA_000700_Table3.xls-PB_GeneExp-Negative_Scores
Caption: Supplementary Data
Genes (168): ACIN1, HMGXB4, FUS, BAG5, PAF1, IPO4, SMARCB1, NELFA, RAB11A, RAB3GAP2, PKN2, MED4, CNTLN, STAU1, GINS4, GNAI2, XRCC2, ANKRD27, TRIO, EP300, ARMC8, LSM12, RSAD1, AKAP8L, PPRC1, TXNRD2, PRKD2, PRRC2A, CBX5, SYF2, MGA, KHSRP, G3BP1, SUGP2, EIF4A1, EHMT2, DCAF16, NIPBL, SPIDR, GANAB, DGCR8, CABIN1, RCN1, UNG, MTMR3, CPSF6, MED12, UBTF, MRFAP1L1, CDK7, ARHGEF11, PRPF4, PIP5K1A, TNKS2, KLHL20, ZNF430, CTDNEP1, ZNF419, ETV5, SDAD1, LSM14A, RPS15, GATAD2A, NCOA3, MED13, RPS24, CRK, SMARCAL1, DCAF10, TNPO2, ITCH, ARID1A, PABPN1, DEDD, RAD23A, XRCC1, ERLIN1, SREK1, TGIF1, PRP4K, SNAPC3, TFIP11, NGDN, ARHGEF2, TAF5L, CTR9, COA7, GMEB1, PTMA, SLC4A1AP, MIER2, EIF4ENIF1, IFIT5, PRPF40A, ESS2, EPRS1, HNRNPC, HNRNPA0, ILF3, RPS6, LIG1, GNL3L, TLK1, AKAP13, TBC1D13, ZNF136, LMNB2, LMO4, DCAF15, RPRD2, U2AF2, OGDH, NFKBIB, CIZ1, DDX39A, MAP2K2, ERF, PTOV1, EMC1, KRIT1, CNOT3, PA2G4, CHD8, PRMT1, BRD4, UBE4B, ATM, TNPO3, RPL13A, LIN37, PPIL2, SYMPK, BTBD3, EEF1G, NR1H2, ZFAND5, SET, FAM32A, PRPF19, HNRNPH1, CLPTM1, RSL1D1, TEP1, RNF121, RPS11, SAV1, NBN, EIF3A, TMEM87A, CLINT1, SS18, SNX27, NUP62, KCTD3, PKN1, EEF2, GOLPH3, TSN, TSR1, UBE3A, DIP2C, NDUFA13, RABGAP1, BRD2, WBP4, MTRR, EIF2AK3, TAOK1

Column: supp_amiajnl-2011-000700_JAMIA_000700_Table4.xls-CC_Methylation-Positive_Scores
Caption: Supplementary Data
Genes (68): ZNF200, PSMD14, FGFRL1, KCTD15, NFKBIL1, PI4K2A, TBC1D20, DIMT1, DRC5, PLEKHO1, ARHGEF7, STAT6, PHLDA2, CDH1, TAF5, ARFGEF1, CYB561D1, SEPHS1, TSN, CD276, ARPC1A, YBX1, MGLL, ZSCAN2, KCNK4, BBS4, NSUN5, FGG, STAG1, PPFIA2, ARAP1, BTF3, POLE, USP25, DGKH, PACRGL, RBFOX2, SNX27, APLP2, POLR2J, SHH, AMMECR1, STXBP5, CYP46A1, FARP2, FOXK2, TACO1, RRS1, NID2, EFCAB14, SBDS, HDGF, COL2A1, SNX2, JAZF1, CHD4, BZW2, GNS, DGKD, ALOXE3, ANGEL1, ZNF175, IL17B, SNRPA1, PPTC7, NT5DC1, STOML1, RNPEPL1

Column: supp_amiajnl-2011-000700_JAMIA_000700_Table4.xls-CC_Expression_Mapped-Symbol
Caption: Supplementary Data
Genes (16): SEPHS1, DGKD, CHD4, RRS1, SNX27, POLE, TSN, FOXK2, SNX2, ARPC1A, PLEKHO1, DIMT1, RBFOX2, ZNF175, TAF5, ARHGEF7
